Paper: PMC6220030
Gene lists read by software from the paper's tables and supplementary files (Rummagene). Names were converted to human gene symbols, whatever the organism studied; row order is not kept.

Column: fnins-12-00742.nxml--Gene_symbol
Caption: In the medial habenula, the 6**2**  Top 20 genes with specific expression in the adult medial habenulaGPR151PDE11ATRPM8GNG8ESM1CDC20BCYP3A5CHRNB4KLHDC4WNT3AF13A1POU4F1CYP3A4CYP3A7CHRNB3POU4F3SAA1CAPN8ABCA13ONECUT1
Genes (20): ABCA13, CAPN8, CDC20B, CHRNB3, CHRNB4, CYP3A4, CYP3A5, CYP3A7, ESM1, F13A1, GNG8, GPR151, KLHDC4, ONECUT1, PDE11A, POU4F1, POU4F3, SAA1, TRPM8, WNT3A
